Paper: PMC7870792
Gene lists read by software from the paper's tables and supplementary files (Rummagene). Names were converted to human gene symbols, whatever the organism studied; row order is not kept.

Column: Data_Sheet_3.CSV--SYMBOL
Caption: class 0 (r2 = −0.17, P = 0.04) and the yellow module and class **3**  Click here for additional data file
Genes (242): SAP25 BHLHE23 LCE5A HLA-DRB5 OGFR LAT2 MYO1F LILRA3 SIRPB1 ARHGAP9 MXD1 MAFA PARVG SEMA4D SLC7A7 SLC15A3 ARHGAP30 GRIN2D FCN1 KCNJ2 NCF2 DRD4 GNLY SOX18 HCST SIRPG SYCE1L PRR36 GPR156 MCEMP1 CSTA FOXQ1 LILRB3 CDH24 INAFM1 FOXB1 LCE1C COX6A2 IGSF6 CMTM2 SF3A2 GIMAP7 LILRB2 MMP25 TLR8 C2CD4A NCF4 GBP5 DPEP2 GLT1D1 ALOX5 SCRT2 LILRA2 HLA-DRA DLGAP3 CRTC1 C1orf162 SIGLEC10 TMEM191B HLA-DRB4 FFAR2 SRGN SPATA2L CACNA1I TPSG1 LCE1D FOXC2 IL1R2 NKG7 CSF1R CAD FPR2 LRFN1 PRF1 TNFRSF1B FAU ITGAM SYNGR4 DOK2 GLIPR2 PRAM1 UTS2R RPL41 ADAMTS7 CORO1A ZNF784 HVCN1 DEFA3 KRTAP2-4 LST1 CXCR1 SPPL2B CCL4 GALR3 ADAM19 LCP2 FGL2 PHOX2A CCR7 IFITM5 AOAH CSF3R SELPLG ELFN1 FCGR3B TBXAS1 KLRF1 CDC42EP5 ARHGAP25 F13A1 PSTPIP1 TREML2 TMEM175 ZNF579 NLRP3 CD14 GZMK APOBR NEUROG3 CLC TBX21 HNRNPF APOBEC3A PARP10 C11orf21 MARCO S100A12 CXCR2 ATAD3C CD53 RASGRP4 ABTB1 PTAFR LRRC25 DYSF S100A8 HES7 FCGR3A TAGAP CD300LF HCK NCF1 ITGAX IL18RAP GIMAP4 CASKIN1 S1PR4 RASGRP2 PTPN6 LRP3 HSPA6 NKX2-8 GZMB GZMA P2RY13 OSCAR TNFRSF10C RGS18 LILRA4 PECAM1 NPAS3 HSPB9 RGL4 MNDA JAML IMPA1 PF4 SLC34A3 CDK4 GZMH TLR2 FAM131C BCL2 POU3F3 HCN2 AQP9 CD37 SPRR1A WAS GPR153 PPBP C19orf38 GMIP GIMAP5 RAB37 ZSCAN10 FPR1 STK10 TNFSF14 BCAM IL2RB HOXA3 PTMS BMP8B PLEK FGR HCN4 PMEPA1 MYH14 BIN2 PARD6G FCER1G EN2 HBB CFP EVX1 IL16 GPR78 MGAM TYROBP B3GNT8 CYRIA TREM1 SIGLEC5 ITGB2 CYTH4 NEUROG1 CADM3 ALOX5AP BST1 CACNA1E TIPE2 CLEC4E S100A9 DENR DENND1C SLC11A1 CCL5 TSPAN10 GPR132 VNN2 LTB OTUD7A GPR150 NDOR1 OSM FOXD3 UCN2 KISS1R CMIP ZFPM1 KCNJ15

Column: Data_Sheet_2.CSV--SYMBOL
Caption: had 244 genes in total. The details of the module genes are shown in **Supplementary Tables 2**  Click here for additional data file
Genes (313): EVI2B DCK SLC15A3 CD300A NCF2 CMTM2 C1orf162 ITGAX FRAT2 CD244 GZMB HNRNPA2B1 B3GALT4 HSP90AB1 MPZL3 LST1 CSDC2 ADGRE3 DYSF GLT1D1 LMTK1 MS4A7 SUMO3 KCNE3 ZBP1 RAN LACTB2 KDM4A NLRP1 THEMIS2 CEACAM4 GIMAP6 SPI1 OSM FPR2 KCNJ15 GLIPR2 ARL11 RASGRP4 CCL4 LILRA3 EFHD2 CSF1R UBXN4 HBB RGS2 RGL4 IL16 SLC7A7 IL6R DEFA3 HGH1 TXNIP STX11 GBP5 HLA-DRB4 ARRB2 CYB561D1 VAV1 PROK2 CSTA ARHGAP30 LILRA2 TIPE2 RCSD1 GMIP SIRPB1 CYC1 PRAM1 SLC11A1 SPSB4 PF4 ABTB1 GPR132 ARHGAP9 SIRPB2 RASAL3 TBX21 MBD1 SIGLEC5 MNDA ALOX5 ALOX5AP ACIN1 APBB1IP VNN2 CLEC4E SELL PGLYRP1 ANKRD13A GPSM3 PRF1 GIMAP8 HLA-DRB5 IL2RB ZNF426 PRKCD GET3 MYBPC3 LCE1C THEM5 CYTIP NTNG2 P2RY13 APOBR LRRC25 TSC22D3 RBP7 ETV6 RASGRP2 HLA-DRB1 FCGR3B TREML2 PECAM1 PHB2 LTB SNRPA FGL2 DPEP2 IL1B PLEKHO2 IRAG2 C5AR1 SLA ITGB2 WAS ADRB2 CTSS NKG7 SUSD6 MCEMP1 CCL5 HCST CDK4 IL18RAP LAPTM5 LPAR2 GZMH CXCR3 STK10 CD300LF GZMK PLBD1 MXD1 BOLA3 NCF4 GHRL CD163 RNF4 TREM1 EIF5B MCL1 ERGIC3 HLA-DRB3 SELPLG LIMD2 ITGAL MYO1F PLEK RAB11FIP1 TLR4 RGS18 KLRF1 LSP1 SLC43A2 CXCR1 NKX1-2 S100A9 CCR7 GIMAP5 APOBEC3A CST7 SPTAN1 DAPK2 FCER1G VCPIP1 BANF1 SIRPG CSF2RA TSPAN32 CYRIA HSPA6 LILRA4 LAT2 DVL2 TBXAS1 GZMA AQP9 FPR1 NEMF SMAP2 S1PR4 FCN1 WIPF1 ITGAM FTO SF3B3 MGAM TBC1D10C LCP1 FFAR2 CD52 PPIAL4A ADAM19 NUAK2 TLR2 SRGN RASSF2 KCNJ2 SAP30L TBP CD37 PTPRE TLR1 OSCAR PSTPIP1 GNLY LPP FCGR3A DOK2 RAB37 ZNF516 C11orf21 CYTH4 IGSF6 GIMAP7 RPS6KA1 TOMM20L NLRP3 NPEPPS INPP5K CXCR2 ARHGAP25 SIGLEC10 C19orf38 LILRB2 SIGMAR1 CD27 MARCO GIMAP4 PTPN6 HOPX BIN2 TNFRSF1B CLEC4D SYK PLCG2 LPGAT1 CD53 TAGAP PARVG TMEM71 CD14 ATG16L2 MAGED1 IL10RA CSF3R TP53 RAB24 TYROBP MMP25 CD2 HLA-DRA JAML ADAM8 KDM5A S100A8 ADO TINF2 TNFRSF10C SEMA4D LCP2 LYN TRAF3IP3 RALBP1 SNRPB GPBAR1 NCK1 F13A1 LILRB3 IL17RA TNFSF10 CORO1A B3GNT8 KLF2 A2ML1 LILRA5 FGR HCK ARL6IP5 AOAH BST1 HCLS1 DENND1C S100A12 PLCB2 LRRK2 RIN3 CFP MEI1 CLC FCGR2A HVCN1 TLR8 PPBP KMT2E IL1R2 NCF1 CALU MMP9 PTAFR TNFSF14 PLXDC2
